Paper: PMC8647820
Gene lists read by software from the paper's tables and supplementary files (Rummagene). Names were converted to human gene symbols, whatever the organism studied; row order is not kept.

Column: supp_gr.261305.120_Supplemental_Table_S2_final.xlsx-Supplemental_Table_S2-Unnamed_5
Caption: Supplemental Material
Genes (125): EDEM2 STRADA FBXO34 GNL3 TDRD15 MYL6B CEP85L SF3B1 NDUFS3 EFEMP1 SYCP2L CPED1 GLYCTK FNBP4 UFL1 E2F4 SLC35F1 PLCL1 PIGU GFOD2 HS3ST1 RIPK2 MYBPC3 ATP6V1E2 ADCY5 ACD CELF1 PDE3B ITIH4 CCDC91 MTCH2 GSTCD CFAP251 WNT16 IL23A SCGN PLA2R1 PSMC5 PAN2 CCDC47 NBN TP53INP2 CCDC181 ATP6V0D1 STAT2 HPD LEPR LY75 MYH7B SIRT5 RAPSN CD79B LGALS3 CRIPT RFTN2 FAM227B MUSTN1 GGT7 NEK4 RANBP9 ENPEP RRAS2 PSMC3 MLF1 PPM1M MAP3K3 NT5DC2 ZDHHC1 B3GNT7 DTWD1 ACSS2 NUP160 COPB1 C2CD4A PARD6A OR6K3 TSPAN10 NPLOC4 PIGF BCL7A C1QTNF4 FGF7 B3GNT9 CD276 PDE6G GSPT1 IRX1 MCM8 GFM1 MAP1LC3A ATP1B1 NME7 PSMD9 LRRK2 RPN1 SLC39A13 CLEC16A KCNJ6 PBRM1 DDX42 WDR1 LRRC36 CD58 FTSJ3 DCAF7 RSRC1 HACE1 SMARCD2 SLC2A9 FHOD1 RSL1D1 CNPY2 SECISBP2L APOB LXN NCOA6 GSS TIFA TRPC4AP UBLCP1 PRRX1 ATG14 VPS13C ELMO3 STIMATE

Column: supp_gr.261305.120_Supplemental_Table_S5_final.xlsx-Supplemental_Table_S5-Unnamed_1
Caption: Supplemental Material
Genes (42): AHR SP1 FOXA1 HOXD9 TBP MEF2A TFAP2A PGR JUN WT1 YY1 TCF4 GATA3 PAX5 LEF1 MYB SRY IKZF1 ATF3 GATA2 CEBPB RARB RXRA E2F1 HNF4A XBP1 NFIC HNF1A NR2F1 GCFC2 ETV4 GTF2I NFKB1 NR3C1 VDR GATA1 NF1 STAT4 HOXD10 TP53 ESR1 FOXP3

Column: supp_gr.261305.120_Supplemental_Table_S7_final.xlsx-Sheet1-Table_S7_Primers_for_qRT-PCR
Caption: Supplemental Material
Genes (6): CCDC91 MYC ACTB RANBP9 NOL7 PTHLH
